Paper: PMC10570141
Gene lists read by software from the paper's tables and supplementary files (Rummagene). Names were converted to human gene symbols, whatever the organism studied; row order is not kept.

Column: 43587_2023_479_MOESM18_ESM.xlsx-Fig_2c-Cluster
Caption: **Source data**  Percentage of each cluster in Fig. 2c
Genes (10): C6, C3, C12orf57, C4A, C7, C5, SUPT20H, C2, C9, PLAC8
